Paper: PMC7300396
Source: Rummagene, which extracts columns of genes from supplementary tables. Genes are given as human symbols even where the study used another organism, and not in the table's order.

Column: CAM4-9-4251-s001.docx-0-qRT-PCR_primers
Caption: PTEN, and VEGFA were acquired from Sangon (Shanghai, China). For primer sequences see Table **S1**  Table S1  Click here for additional data file
Genes (8): ZEB1, VEGFA, PTEN, CDH11, CADM1, GAPDH, YAP1, SEMA4C
